Paper: PMC9326605
Gene lists read by software from the paper's tables and supplementary files (Rummagene). Names were converted to human gene symbols, whatever the organism studied; row order is not kept.

Column: epigenomes-06-00017.nxml--Target
Caption: were measured across the freeze-thaw cycle, and selectively for anoxic and dehydrated sub-stresses. See **Table 1**  Antibody informationDNMT1DNMT3ADNMT3B *DNMT3LMBD1MBD2MeCP2TET1 *TET2TET3TDG
Genes (8): DNMT1 DNMT3A DNMT3L MBD1 MBD2 TDG TET2 TET3
